Paper: PMC11137312
Gene lists read by software from the paper's tables and supplementary files (Rummagene). Names were converted to human gene symbols, whatever the organism studied; row order is not kept.

Column: fphar-15-1377370.nxml-TABLE_2-Gene_symbol
Genes (8): KIF23, FLNA, CISH, CTSW, PTEN, IKBKG, H2BC12L, TAGLN2

Column: Table1.XLSX-Sheet1-CRK
Genes (1243): UQCC5, AKR1D1, RAB27A, SEPTIN10, P2RY14, TNRC6B, TNS1, PLCH1, PCYOX1L, TNRC6C, JAK2, LPAR2, CTNND2, VAMP7, LMBRD1, TREML1, RANBP2, CD96, CRELD1, AGBL3, PDGFRB, ZNF347, MRPL12, NLRC4, NBPF20, WLS, IGF1, AGO3, COL4A2, GP9, RIT1, MYD88, FNDC4, GNG5, HBE1, SPATA20, RAC2, H2BC3, APOA1, DGKB, KCNMB4, SRGN, SF3B1, FANCE, VEGFC, PLOD1, CA8, TLN1, C2, PROC, IL33, STRBP, VWF, DNM2, ERAP1, RNFT1, ATP2A1, ATP2B3, THBS1, MSH6, NUMA1, KMT2D, CTNNBL1, ZBTB49, PAX5, GNAI3, FIRRM, F2R, SRC, SLC4A8, H2BC9, EIF2AK4, HCFC1R1, ACE, KCNMB1, PRKCZ, DHX58, PDE1A, ADRA2A, CPPED1, HMGN5, GP5, MAPK14, CERCAM, PTEN, CCR1, LTBR, ITPR2, RARA, GNAQ, CFD, RASA2, CDKN1A, PIK3IP1, PHACTR3, H2AC4, HMCN1, EP300, PAPSS2, JCHAIN, GNG12, TPRN, AFF2, ENDOD1, KMT2C, PIK3R3, WDR53, LDB2, KLF1, APC, ZBTB16, MAP2K1, CLU, KIF23, HABP4, ADAMTSL2, TP53I3, DGKH, HLA-DMB, ADRA2C, SERPINA4, KCTD12, PREX2, CAPN5, TGFBR2, INSL3, ARVCF, GNB1, DCDC2, CAAP1, H3C1, PRKCG, FAS, CTLA4, PPP2R5C, GNA12, ADISSP, SERPINF2, P2RY12, H2AJ, TTN, CACNA1D, MAP2K2, PDE11A, ABCC6, GCKR, KRT1, HLA-DOA, COL5A1, SNRPA1, CD63, TFPI2, IL23R, PTGIR, SASH1, MAOB, GARIN1B, F2, SLC8A2, TBC1D8, DZIP1L, PPP6R2, H3C6, SRI, H4C8, TGFB1, ATP2B1, SLC25A13, CLIC5, HEY2, FLNA, IFITM3, PDE9A, PLEC, GFI1B, MAMDC4, LINGO1, SERPING1, ACP2, TFR2, NAP1L3, MANF, PDCD1LG2, ORM1, MS4A14, OLFML2A, BACH2, PF4V1, IL7R, LCK, NFKB1, DACH1, ETV6, PCCA, MMUT, LEPR, TGIF2, IFIT5, LILRA1, CHST13, SRM, ZNF490, HPS3, CFI, CCDC24, UQCC3, LYSMD3, ITGA2B, P2RY10, EFNA5, PRMT6, SETD1A, PIK3R5, KDELR2, H4C4, ZNRF2, P2RX4, SMAD5, FASLG, MYH11, LILRA4, BMS1, PDE10A, GNG7, HOXA11, CDC37L1, F12, CPVL, NBEAL2, AGO4, IRF8, H2BC17, DGKD, STAB2, ELN, CLEC1B, H2BC6, USP8, UROD, ITPR1, ITPKC, IL3RA, STARD7, TC2N, NFKB2, NOS2, APBB1IP, MPEG1, VCL, CBS, ALKBH3, COLGALT1, ENAH, SLC35A1, CDKN1B, H2BC13, CFH, FAN1, VEGFA, MS4A7, DLK1, NOTCH1, SDK1, ZNF229, DPYD, CTCF, ACTA2, ADRA2B, KCNMB2, HSD17B3, GUCY1B1, PIK3R6, PLVAP, BCOR, TPM2, CAPN12, PMM2, STX4, AGO1, C1R, TGFB2, AMHR2, STOML2, AMN, IGFBP5, TCIRG1, UFD1, RPH3AL, FAM131C, CRELD2, SUFU, MVB12A, TRPC3, CBL, CIMAP1B, SHC1, ORC5, ADAMTS2, ADA2, CYRIB, FCGR1A, EFNA1, TIMP3, GGCX, CEMIP, LMNA, HDAC1, FAM3C, H3C8, TGFBI, RHBDF2, H2BC21, DLL4, MCFD2, CR2, FIP1L1, APOB, GP6, HPS4, NDRG3, PDE2A, MAPK10, KIF26A, COG8, CLN6, MGLL, CISH, ATP8B1, UGT2B28, COL15A1, EMCN, SCCPDH, STAT4, SAMD9, KRT5, ARMC5, PRKG1, H2BC11, MAPRE3, LYN, ADCK5, ITGB3BP, ENTREP2, CPNE4, EGF, ANKRD55, IFITM1, CAP1, F2RL3, HRC, MFAP5, ANO6, PPP2R5D, DPAGT1, MAP3K7CL, XAF1, NXT1, C19orf81, AHSP, KCNAB1, PRF1, F10, GNAT3, VPS33B, MS4A1, CMPK2, SLC7A7, DENND11, SLC25A37, CYP7B1, PID1, ZNF665, SDHB, ITPR3, SCIN, IFI27, SH2B3, KLRC4, PLD6, COL1A1, KEL, ANKRD26, MRPL27, ATOH7, ARHGAP31, G6PC2, PPBP, CXCL12, PTPN11, KMT2E, ITGB3, HPGD, ITGA2, ATP6V1E1, LZTR1, CLEC10A, ZNF385B, TRAM1, ZNF660, ARRB2, CYCS, PTPRD, TSPAN17, GUCY1A2, RETREG1, IKBKG, HMBS, CAVIN2, PDPK1, BET1, NRSN2, APOE, LPIN1, RIN2, FBXO32, EPB42, H2AC8, SEMA4A, XYLT2, AAMP, SEC24C, SEC14L2, P2RX3, AEBP1, NRAS, ENKUR, GREM1, IRF7, SNAP25, CCM2, GADD45G, SCARB2, ALDH1A1, TERT, CTC1, SELENBP1, PCCB, AHSG, TBXA2R, AIP, TGFBR3, IDS, BEST1, SNX10, ANGPTL6, ALDH1A2, KCND3, PARP9, FCGR2C, MLH3, RASA1, WWOX, CLEC4C, KANSL1, GNA13, NOS3, SPC25, DPY30, ERC2, NTRK1, NKIRAS1, IL18BP, JMJD1C, H2BC15, ATP2B2, EPAS1, H2AZ2, CD9, MFAP3L, FYB1, FAH, ALB, MPI, PDE1B, COA1, LMAN1, TUBA4A, FIBP, SLC25A39, ASH2L, ARFGEF2, CALM1, RBPJ, PEPD, PSPN, BANK1, CTNNB1, HEMGN, MSRB2, CD109, PRLR, PAPPA, IL1R2, TRPC6, ITGB4, ENG, GPR55, ZMPSTE24, SDHA, MSANTD1, CISD2, LIG4, SPIB, DAB2IP, CPAMD8, MSH2, P2RX1, VAV3, KAT2B, TSPAN12, GATA1, MTTP, GPR88, EIF2AK2, RPS14, ADGRG3, ZNF469, PIK3R2, SPP2, ABHD12, ARL6IP6, ITIH3, PRMT1, PEX12, PCYT2, SLCO2A1, LOX, PCDH7, IL10, KIT, MYC, RGS18, SPARC, QSOX1, ARF1, COPA, MAPK3, SDHD, H2BC5, NAGLU, MYH9, NHLRC2, GNGT1, SHISA4, PPP2R1B, EPHB2, GDF2, MMRN1, F11, VEGFB, MAT2A, CAVIN1, MINAR1, ACADM, IFITM2, FERMT3, SMIM10, ASIC4, PPP3CC, TATDN3, WIPF1, STN1, UNC5B, H4C5, LGALS3BP, PLBD2, F9, DNAH12, GATA2, GNA14, ATP2A3, SOD1, RNF168, IFI6, TENT5A, PECAM1, TAGLN2, YAP1, ZNF701, H2BC1, RB1, DOCK8, SLC8A1, MGAT2, STK26, RAC1, VWA8, CD34, GNA15, TNFRSF18, ZNF408, HPS6, SMAD3, OPA1, SMARCB1, P2RX2, GNA11, SLC2A10, SMAD4, MAPK12, S100A10, TMEM127, S100A12, KIFC2, FYN, MTAP, RSAD2, FANCC, RRAS, UBAC2, CALU, RNF212B, HAT1, DAGLB, YWHAZ, ANGPT1, FAM174C, HPR, CMTM7, NPM1, FLYWCH1, CLDND2, LRRC2, ATP13A4, FLI1, PARP14, SELENOP, CD4, POLR3G, GYPC, IDUA, COL18A1, SELP, WNT5B, CYP11B1, RAF1, MPL, NEDD4L, PRKCE, DMD, UNC13D, P4HA2, TGFBR1, ACTN2, P2RX6, PRTN3, ANXA3, NTAQ1, PTK2, CD81, HERC6, RRAS2, KIF1B, KRTAP17-1, SH3BGRL, VAV1, CXCL5, TSPAN4, RASGRP1, ENTHD1, SOS2, ENPP1, DOCK6, ATP2B4, CHID1, VASN, TRPC7, PGPEP1, PDE5A, FKBPL, GUCY1A1, F5, PTPN1, OBSL1, AGGF1, ATP6V0A2, PFKFB4, DSE, NDP, NLGN1, PALM3, RNASE3, THBS2, TBX1, PF4, CD1C, OPTN, RNF11, CASZ1, WDR5, MLH1, DGKQ, ISG15, GP1BA, KREMEN1, ERCC8, TIMP1, EME1, STEAP1B, TNFRSF21, CLCN7, STAT2, SLC25A11, UROS, FCER1A, MEFV, HSD3B7, KMT2B, SMAD2, SMARCE1, ATP7B, BTLA, TLR4, COL25A1, PLAU, CST3, MAGED2, LPL, METRN, PARP12, ERV3-1, PTPN22, CFL1, H2AZ1, FTO, CLCN2, BAP1, TMX3, USP18, H3C11, DGKA, TNFRSF1A, PDCD10, BRAF, PIK3CB, PAFAH2, ZNF296, GNG11, PRKG2, H3C7, ANKRD33B, PDGFB, P2RX7, MOV10, PIK3CG, PRKCH, WFS1, GAS6, HLA-DPB1, EPHA1, SNX27, RHOG, GSN, PRKCD, TNFRSF13B, PLCL1, ACADVL, ROGDI, NABP1, KCNMA1, GNG13, NXT2, PLOD3, MYL9, FGB, USPL1, PPP2CA, SERPINA1, EPSTI1, FGG, MVK, CD46, COMT, VHL, MMP17, H4C13, NPW, PPM1E, ACVRL1, EMID1, SLC2A1, H3-3A, H2AC25, ACKR2, RREB1, SYNPO, GRB2, ARMC12, DPM2, KCNJ5, FBN1, STAT3, CDC42, LRP5, ECM1, CYP11A1, CDCA7L, PDGFRA, EXOC3L4, FCER1G, APCDD1L, ZEB2, TBX3, DAXX, SDHC, CABLES1, CDH23, IFNG, GNGT2, NCOA4, BCAR1, RNF213, RAPGEF3, CSK, ATP2A2, PML, FKBP5, TSC2, IKZF5, SEPTIN7, LRP8, VKORC1, SERPINE2, PLCG2, TF, F7, ARL3, ALDOB, MEX3B, STXBP2, HMGA1, CD36, SLC18A3, HBB, MPIG6B, BLOC1S3, RNF144A, LCP2, VAV2, MYEOV, VTI1B, IVD, GNG8, CADM2, CYB5R1, LAT, H2AX, RHOB, ICOS, ANKRD45, ORAI2, HGF, DGKI, SNCA, SCG3, SIK3, RARRES2, COL5A2, TMTC3, ARRB1, NRN1, ERCC6, MGAT5B, DCK, EPCAM, MMP25, WDFY4, ANXA5, RELB, SYTL4, PROS1, ZNF496, NEU1, PPP2R5B, EPHB4, MDH2, TSC1, RBBP5, SMO, A2ML1, MBOAT7, IKZF1, TOR4A, CIITA, NR4A3, CUBN, GNB4, SMIM1, DNMT3A, DDIT3, TTC7A, TEK, H2BC12, NECAB3, NF1, HLX, BRPF3, UBXN2B, SLC37A4, WNT9A, GNB3, PLG, H2BC4, HLA-B, FKBP14, JAM2, GNAI2, NDE1, SETD7, IFI44, SACK1H, XPR1, COX10, CEP128, TPPP3, PRKCA, PRKCQ, TP53, LY6E, H3C2, AKT1, MYLK, IL12A, CD274, MMACHC, P2RY1, RANBP17, HLA-DRA, CBFB, F13A1, BHMT2, PLD4, TECTA, F13B, EOGT, TEX264, H2AC14, TAPBP, MAP1B, IRAG1, ABCG8, MACROD2, LYST, ARPIN, MECOM, STX11, FGR, SYK, STAT5B, MAX, SLC20A2, CYP11B2, MRAS, LOXHD1, LRRCC1, POC1B, PKHD1, TNFSF18, PPP2R5A, COL4A1, GLYATL2, ACACA, GNB2, ZFPM1, PFDN2, ADPRM, CHST14, BEND2, A2M, F2RL2, KRIT1, CPXM2, ACTN1, COBLL1, MT1X, ABHD6, SERPINH1, ATP6V1A, SOS1, CDKN2C, NFIX, ACAD9, STIM1, THPO, PARD3B, HSPA5, TMEM150C, HPSE, TBL1XR1, IRF2BP2, CYSLTR2, PPP2R1A, H4C1, TNRC6A, ALDOA, DGKG, MEN1, RLN1, ATP7A, DTNBP1, REG1B, CACFD1, PHPT1, ZNF117, RAP1A, PSAP, SIN3A, PCGF2, PRKCB, COL1A2, PSRC1, KMT2A, FLNB, CFAP97D1, ETHE1, GPIHBP1, ATP13A5, CAT, LBR, PMS1, CDH5, NOS1, PDE6H, APOOL, FANCD2, APLP1, PRKACG, ZNF438, ZNF367, TNFRSF13C, SERPINA5, KRAS, PUF60, ATRX, SREBF1, FGA, IL10RA, DECR2, LGALS2, DPYSL3, KCNMB3, SACK1D, PET100, TAS2R14, EFEMP1, NICOL1, IFT70A, BRCC3, CDH6, H4C9, P2RX5, JAK3, BMPR1A, ZNF597, APP, MYORG, H2BC12L, POR, CPT2, ALS2CL, TNXB, APOH, H2AC6, DAGLA, H2BC14, HRG, ERMARD, RAP1B, DGKZ, ACTN4, PRAF2, SETD1B, PACSIN1, STXBP6, ZNF77, NR4A1, ACP5, SEC63, RET, TMEM208, MAPK1, PRKAR1A, F8, RASGRP2, PRKCSH, ZNF257, SHTN1, WAS, PFN1, SDHAF2, FZD4, CAMK2A, NEURL1, TET2, SERPINA3, IRX3, RPA1, FDXR, LAMP2, ELMO2, GNB5, XYLT1, CDYL, PPP2R5E, SH2D1A, SP110, PIK3CA, LMO4, WFDC1, PLA2G4A, FOLR1, PDGFA, C1S, ORAI1, CDHR1, SLC6A8, DGKE, WDR1, RYR1, ARL2, COL3A1, CD19, COG6, NLRP3, CDKN2B, TBC1D22B, GTPBP2, CA2, STXBP3, ITIH4, ASXL1, SIN3B, UTRN, GNAI1, ALAS2, LRP3, MAGOHB, TMEM70, PDPN, HLA-DQB1, SRSF7, ISLR, CXCL6, RS1, SLC39A13, MIIP, PRIMPOL, TMSB4X, H2AC15, OCLN, LMX1B, H3C3, FH, NFE2, NANOS1, PRKACA, CCDC50, HBM, GASK1B, PLCB1, HPS1, AFF3, SLC8A3, HIRA, CD3D, HECW2, GTF2IRD2B, FGD5, RAMP3, TIMM10, TTPAL, CA5A, HBD, GCDH, GRHL1, RASEF, APLP2, SPINK4, ARHGAP29, HLA-DQA1, FANCA, FAM107B, B3GALT6, HPS5, UNC13B, DYRK3, MYOF, PPIA, KDR, CALR, FOLR3, TGFB3, NOTCH3, PTPN6, TEX10, MBTPS2, SERPINE1, DGKK, LYRM4, ABCC4, SERPINB8, SMPD1, NPIPB15, A1BG, RAPGEF4, GNG4, NF2, AP3B1, KNG1, AVPR1A, ADAM12, CTSW, OLA1, EPOR, CASP10, RFT1, HLA-DPA1, NUDT14, PIK3R1, LHFPL2, SLC37A2, PHEX, PRDM5, TRAF7, STXBP1, ZC3H12B, STK11, GNAS, PPP2CB, GNG2, FN1, FAM107A, GNG3, ALPL, PLEK, PHACTR2, MZB1, FAM241A, RHOA, FOXE3, CFHR3, TNFSF11, RAB27B
